Paper: PMC12469114
Source: Rummagene, which extracts columns of genes from supplementary tables. Genes are given as human symbols even where the study used another organism, and not in the table's order.

Column: pone.0332988.s001.xlsx-Sheet1-Supplementary_Table_1_The_parthanatos-related_gene_signatures
Genes (30): MAPK8, DIABLO, STING1, CYBB, PTEN, RNF146, NAMPT, DDB1, AIFM1, RAB33A, ESR2, TOMM20, OTUD1, SQSTM1, HK1, AIMP2, NCF1, CAST, PARP1, FEN1, SIRT1, CUL4A, MCL1, NAT10, COL8A1, GPX4, ESR1, DCAF10, RIPK1, ADPRS
